Source: Rummagene, which extracts columns of genes from supplementary tables. Genes are given as human symbols even where the study used another organism, and not in the table's order.

Genes (930): A2M, ABCA1, ABCA7, ABCC4, ABCC8, ABL1, ACACA, ACE, ACOX1, ACSS3, ACTN3, ACTR3B, ADA, ADAMTS7, ADAMTSL1, ADARB1, ADARB2, ADCY2, ADCY5, ADCY6, ADIPOQ, ADRB2, AGER, AGPAT2, AGT, AGTR1, AIF1, AIFM1, AKAP10, AKT1, AKT1S1, AKT3, ALDH2, ALPK1, ANGEL1, ANK2, ANKK1, ANKRD24, ANKRD55, ANKUB1, AOPEP, AOX1, APBB2, APEX1, APOA1, APOA4, APOB, APOC1, APOC3, APOE, APP, APTX, AR, ARHGAP1, ART3, ASIC2, ASTN1, ATCAY, ATF2, ATG13, ATG4C, ATM, ATP5MF-PTCD1, ATP5PO, ATR, ATRIP, ATXN1, ATXN7L3B, BAD, BAK1, BAX, BCL2, BDNF, BHLHE41, BIN1, BIN2, BIVM, BLM, BMAL1, BMI1, BPIFB4, BRCA1, BRCA2, BRIP1, BRPF1, BSCL2, BTBD19, BTBD9, BTG3, BTNL2, BUB1B, BUB3, C17orf78, C1QA, C1orf167, C2, C3, C4A, CACNA1A, CACNA1C, CADM1, CALB2, CAMK1, CAMK4, CAMTA1, CARS1, CASP5, CAT, CBL, CCDC50, CCDC85A, CCDC88C, CCL5, CCN2, CCNA2, CCND1, CCR5, CD14, CD2AP, CD33, CDC42, CDH23, CDH4, CDK1, CDK10, CDK14, CDK6, CDK7, CDKAL1, CDKN1A, CDKN1B, CDKN2A, CDKN2B, CDKN2C, CEBPA, CEBPB, CELSR1, CELSR2, CEMIP2, CEP128, CERS1, CERS3, CETP, CFB, CFLAR, CGNL1, CHEK2, CHIT1, CHLSN, CHST11, CHST4, CISD2, CLCN6, CLEC3A, CLOCK, CLSTN2, CLU, CLYBL, CNDP1, CNR1, CNTN5, COL5A1, COL6A3, COQ7, CP, CPB2, CPT1A, CR1, CREB1, CREBBP, CRTAC1, CSF1R, CSHL1, CSMD3, CSNK1E, CTF1, CTNNA2, CTNNA3, CTNNB1, CTNND2, CYC1, CYP19A1, CYP1A1, CYP1B1, CYP2B6, CYP2C18, CYP2C19, CYP2C8, CYP2C9, CYP2D6, CYP2E1, CYP2R1, CYRIB, CYTH3, DBN1, DBT, DCLK1, DCLRE1C, DCPS, DDB1, DDB2, DDIT3, DEAF1, DEPTOR, DGAT1, DIRAS2, DLD, DLGAP5, DLL3, DNAAF9, DNM3, DOCK2, DOCK8, DOK6, DRD2, DRD4, DUSP6, DZIP3, E2F1, EBF3, ECPAS, EEF1A1, EEF1E1, EEF2, EFEMP1, EGF, EGFR, EGR1, EIF4B, EIF4E, EIF4E3, EIF4EBP1, EIF5A2, ELN, EMD, ENOX1, EP300, EPB41L4B, EPOR, EPS8, EQTN, ERBB2, ERBB4, ERCC1, ERCC2, ERCC3, ERCC4, ERCC5, ERCC6, ERCC8, ERGIC1, ESR1, ESRRG, EXO1, F2, F5, F7, FANCA, FANCD2, FANCI, FARP1, FAS, FASLG, FASTKD3, FAT4, FCGR2A, FEN1, FGB, FGD5, FGF21, FGF23, FGFR1, FGFR2, FHIT, FLT1, FMN2, FOS, FOXM1, FOXO1, FOXO3, FOXO4, FOXO6, FRMD4A, FRYL, FSHR, FTO, G6PD, GABPB1, GABRR3, GADD45A, GALNT14, GATA4, GBA3, GC, GCLC, GCLM, GDF11, GDPD3, GH1, GHR, GHRH, GHRHR, GHRL, GHSR, GLRX, GNA14, GORASP2, GP1BA, GPC6, GPX1, GPX3, GPX4, GRAMD1B, GRB2, GRIA1, GRIA4, GRIN2B, GRIP1, GRM7, GRN, GRWD1, GSG1L, GSK3A, GSK3B, GSR, GSS, GSTA3, GSTA4, GSTM1, GSTM3, GSTP1, GSTT1, GSTZ1, GTF2H2, H2AX, HBP1, HDAC1, HDAC2, HDAC3, HECW1, HECW2, HELLS, HESX1, HFE, HIC1, HIF1A, HIP1, HLA-A, HLA-B, HLA-C, HLA-DQA1, HLA-DQB1, HLA-DRB1, HLA-DRB5, HMBS, HMCN2, HMGB1, HMGB2, HMOX1, HNF1B, HNMT, HOXB7, HOXC4, HOXD3, HP, HPCAL1, HRAS, HS3ST3B1, HSF1, HSP90AA1, HSPA14, HSPA1A, HSPA1B, HSPA1L, HSPA8, HSPA9, HSPD1, HTR1F, HTR2A, HTRA2, HTT, HYKK, IFNB1, IFNG, IGF1, IGF1R, IGF2, IGF2BP1, IGF2BP2, IGF2R, IGFALS, IGFBP1, IGFBP2, IGFBP3, IGFBP4, IGFBP5, IKBKB, IL10, IL12A, IL12B, IL12RB2, IL18, IL1A, IL1B, IL1RN, IL2, IL2RG, IL6, IL6R, IL7, IL7R, IMPG2, INS, INS-IGF2, INSR, IRS1, IRS2, ITGA1, ITGA2, ITGB3, JAK2, JUN, JUND, KARS1, KCNA3, KCNH1, KCNJ11, KCNMA1, KCNQ4, KCTD1, KIF13B, KIF26B, KIFC3, KIR3DL1, KL, KLRF1, LAMTOR2, LAMTOR3, LAPTM5, LEP, LEPR, LIG1, LIG3, LIG4, LINGO2, LIPC, LMNA, LMNB1, LMO4, LMX1B, LONP1, LOX, LPL, LRIF1, LRP1B, LRP2, LRRC14, LRRC56, LTA, LY6G6F, LY86, LYN, LYPD6, LYPLAL1, MACROD2, MADD, MAN2B2, MAN2C1, MAP2K1, MAP3K5, MAP3K7, MAPK1, MAPK14, MAPK3, MAPK8, MAPK9, MAPKAP1, MAPT, MAVS, MAX, MBD1, MBD2, MCAM, MDGA2, MDM2, MECOM, MED1, MEFV, METTL1, MEX3A, MGP, MIEF1, MIF, MINPP1, MKRN2, MLH1, MLH3, MLST8, MMP1, MMP20, MMP3, MOB3B, MOG, MRPL37, MRTFA, MS4A15, MS4A6A, MSH2, MSH3, MSH6, MSI2, MSMO1, MSRA, MSTN, MT1A, MT1E, MT2A, MTA3, MTHFD1L, MTHFR, MTOR, MTR, MTTP, MXD1, MXI1, MYC, MYH7B, MYLIP, MYLK4, MYNN, MYO18B, MYO9B, MYT1L, NAAA, NADSYN1, NAT1, NAT2, NAV2, NBEA, NBN, NCAM2, NCAPD2, NCOR1, NCOR2, NDUFS1, NDUFV1, NDUFV2, NEDD4L, NEIL2, NEO1, NETO1, NFAT5, NFE2L1, NFE2L2, NFKB1, NFKB2, NFKBIA, NGF, NGFR, NHERF2, NLRC5, NLRP1, NNMT, NOG, NOS1, NOS2, NOS3, NOX1, NQO1, NR3C1, NRF1, NRG1, NRXN3, NT5DC1, NTRK1, NUDT1, NXPH2, OGDH, OGG1, OR2W3, OR4Q3, OR6N1, OR6Y1, ORC5, OTOL1, OTUD3, PABPC4, PAPPA, PARK7, PARP1, PARVG, PAX4, PCK1, PCMT1, PCNA, PCSK1, PDGFB, PDGFRA, PDGFRB, PDLIM5, PDPK1, PEBP4, PER1, PER2, PER3, PERP, PEX5, PGPEP1, PHYHIP, PICALM, PIF1, PIGC, PIK3C2G, PIK3CA, PIK3CB, PIK3CG, PIK3R1, PIN1, PINLYP, PITPNM3, PKNOX2, PLAT, PLAU, PLCB3, PLCG2, PLEKHA7, PLXNA4, PMCH, PML, PMS1, PMS2, PNKP, POLA1, POLB, POLD1, POLDIP3, POLE, POLG, POLRMT, POMC, PON1, PON2, PON3, POT1, POU1F1, PPARA, PPARD, PPARG, PPARGC1A, PPIH, PPM1D, PPP1CA, PPP1R1A, PPP1R9A, PPP2R2B, PPP2R2C, PPP3CA, PRDX1, PRDX3, PREX1, PRH1, PRKAA1, PRKCA, PRKCB, PRKCD, PRKDC, PRNP, PROM1, PROP1, PRR5, PRR5L, PSEN1, PSMD13, PTAR1, PTEN, PTGS2, PTK2, PTK2B, PTPN1, PTPN11, PTPN22, PTPRN2, PTPRO, PYCR1, RAB25, RAB44, RAD23B, RAD50, RAD51, RAD51B, RAD51D, RAD52, RAD54L, RAE1, RAF1, RAPGEF4, RARB, RASA1, RB1, RB1CC1, RBPMS, RECQL, RECQL4, RECQL5, RELA, REM2, REN, RET, RFC1, RGN, RHEB, RHOA, RHOBTB3, RIC8A, RICTOR, RNASEH1, RNF145, RORB, RPA1, RPS6, RPS6KA1, RPS6KA2, RPS6KB1, RPTOR, RRAGA, RRAGB, RRAGC, RRAGD, RUNX3, RYR3, S100B, SCAF4, SCN9A, SDAD1, SDC4, SDHC, SEMA4A, SEMA6A, SERPINE1, SGK1, SGK3, SGSH, SH2D4A, SH3BP4, SH3PXD2B, SHC1, SHISAL1, SIN3A, SIRT1, SIRT3, SIRT6, SIRT7, SLC13A1, SLC13A2, SLC25A14, SLC25A21, SLC25A27, SLC2A4, SLC30A8, SLC39A10, SLC4A4, SLC6A3, SLC6A4, SLC6A7, SLCO1B1, SMAD7, SNCA, SNCG, SOCS1, SOCS2, SOD1, SOD2, SOD3, SORCS1, SORCS2, SOS1, SOX5, SP1, SPIB, SPRTN, SQSTM1, SREBF1, SRXN1, SSBP3, SST, SSTR3, ST3GAL3, ST6GAL1, STARD13, STAT3, STAT5A, STAT5B, STK11, STK24, STUB1, STX8, SUCLA2, SULT1A1, SULT1A2, SUMF1, SUMO1, SUN1, SUPV3L1, SVEP1, SYBU, SYK, SYNE1, SYT13, TAB1, TAF1, TAFA1, TAFA5, TAS2R1, TAS2R16, TAS2R20, TAS2R3, TAS2R30, TAS2R38, TAS2R39, TAS2R4, TAS2R40, TAS2R41, TAS2R42, TAS2R5, TAS2R60, TAS2R7, TAS2R9, TBL1XR1, TBP, TBXAS1, TCF19, TCF3, TCF7L2, TENM4, TENT4B, TERF1, TERF2, TERF2IP, TERT, TFAM, TFAP2A, TFDP1, TGFA, TGFB1, TGFB2, TH, THSD7B, TLR4, TMCO6, TMEFF2, TMEM151B, TMEM230, TMEM61, TMPRSS5, TNF, TNFRSF11A, TNFSF11, TNFSF8, TOMM40, TOP1, TOP2A, TOP2B, TOP3B, TOX, TOX3, TP53, TP53BP1, TP63, TP73, TPP2, TRANK1, TRAP1, TRIM25, TRPV1, TSC1, TSC2, TSFM, TSHB, TSLIG3B, TSPAN32, TTC27, TTC6, TTR, TUSC3, TXN, TXN2, TXNRD1, UBB, UBE2H, UBE2I, UBE4B, UCHL1, UCK2, UCP1, UCP2, UCP3, ULK1, UNG, UQCRFS1, VCP, VDR, VEGFA, VWA5A, WDR13, WDR72, WFS1, WRN, WWOX, XDH, XKR6, XPA, XPC, XRCC1, XRCC3, XRCC4, XRCC5, XRCC6, XXYLT1, YBX1, YTHDF2, YWHAG, YWHAZ, YY1, ZBTB20, ZFAT, ZFP57, ZMPSTE24, ZNF19, ZW10, ZWINT
Column: supplementary_table_s4_bbad030.txt--gene
Caption: contributing to AD progression. The detailed effect score for each gene is shown in **Supplementary Table 4**  Click here for additional data file

Paper: PMC10025433
